Source: Rummagene, which extracts columns of genes from supplementary tables. Genes are given as human symbols even where the study used another organism, and not in the table's order.

Genes (10): C6, CXCR4, ITGA6, LBP, MICB, NRP1, PBK, PNMA1, TLR5, TNFRSF18
Column: cjcr-31-3-463.nxml--Variables
Caption: **Table 1**  Univariate and multivariate Cox regression analyses results in TCGA STAD cohortHR (95% CI)AgeSexT stageN stageM stageTNM stageC6CXCR4ITGA6LBPMICBNRP1PBKPNMA1TLR5TNFRSF18

Paper: PMC6613504
